Paper: PMC3091761
Source: Rummagene, which extracts columns of genes from supplementary tables. Genes are given as human symbols even where the study used another organism, and not in the table's order.

Column: 1471-2164-11-622.nxml--GENE_SYMBOL
Caption: differential expression in tumor at FDR 0.01 with at least 1.4-fold change (see Table **3**)  List of 178 genes that show significant "Tissue * Storage" interaction and are also differentially expressed in breast cancer tissue at FDR 0.05 level with at least 1.4 fold change in the combined analysisWRBTPCN1ANKFY1CYP2U1SMTNLNX1CBLKLHL2AKAP8LRFXANKCTBP1HELBCCDC101SFRS16C2orf33SMARCB1TOLLIPPLEC1EBNA1BP2EFTUD2POLDIP3RPL6ITIH5GBF1MAEACCT2SMC6C19orf61VPS28QTRT1RPL12CNOT3BANF1AATFNDUFAF1SDCCAG1BNIP1LOC728758RPL23AP7LSM11CLPTM1POGZSC5DLXRCC6LOC205251PLEKHG1SPATA22CENTB5ZCCHC8KLHL20BANK1SGTAACIN1RCE1NUDT13GPR64STAMBPL1SHKBP1C9orf86ECHDC1EDF1PRMT7HERC2P2TOPORSRCBTB2BRF1LOC440836ZNF800IGBP1SLCO1C1CCDC97ARMCX1PCAFINPP5AFGFR1OP2ZBTB37ERGIC1THAP10CSTF2TCTNND1CKS2C7orf26PRKAR1BNF2UBR4UFM1ARID1BTSPAN12TXNDC5CLTCC17orf38SHOC2MAN2B1FUCA2MED24C1orf86TUBGCP6PLCB3PAN3BDH2NR3C2TRIM44RBM42IQCB1TMEM106BC9orf142ADRM1NOC4LZFYVE16HPS1RAB4BMUTHNRNPLLIN7CVCPIP1DLDDLATFGF13C5orf41TMEM134C12orf39YAP1NOC2LMAL2PTPLAD1SDC3CCNL2ARHGEF15IFIT5PDGFCHIP1RFBXL18PDLIM7LOC90379CLDN5ZNF558ATP8A1HTF9CTOP1MTDDIT3HSF1APRTC17orf49GABARAPL2PRKAA1PLXNA4BSPPL2BIL17RCC9orf66PPATENO3NUP85JMJD1BC20orf149LRRTM2NSUN5C15orf48SHROOM2TMCC1TMEM16CMRPL53IGSF3ALG1ICOSLGPHC2UBFD1RPS3CTF8TCOF1LOC407835MIB2SPATA13C11orf73PPANLACTB2FVT1NRARPC10orf97
Genes (170): SDC3, PHC2, MAL2, MIB2, CLDN5, MAN2B1, RCE1, SMG9, NEMF, CCT2, NDUFAF1, UFM1, MMUT, QTRT1, KLHL2, SGTA, SMC6, PDLIM7, NRARP, UBR4, IL17RC, FGF13, RBM42, GABARAPL2, NUDT13, CLASRP, THAP10, VPS28, PIK3R6, MAEA, ECHDC1, ATP8A1, IFIT5, SMARCB1, DLD, COXFA4L3, NSUN5, TMEM134, ITIH5, TXNDC5, CNOT3, LACTB2, LIN7C, AKAP8L, ICOSLG, BANK1, MRPL53, KDM3B, SPATA13, RCBTB2, ARID1B, IQCB1, ZFYVE16, ALG1, DDIT3, FBXL18, KLHL20, HNRNPL, RABL6, CTBP1, SGF29, XRCC6, LNX1, MFF, SHKBP1, CCNL2, TCOF1, IGBP1, SMTN, SC5D, PDGFC, ARMCX1, ZNF558, HPS1, ANO3, PLEKHG1, LRRTM2, APRT, SHROOM2, TUBGCP6, INTS15, NF2, CKS2, SHOC2, ADRM1, PLXNA4, EDF1, FUCA2, TRMT2A, PAN3, CCDC97, ACAP3, CBL, TPCN1, BNIP1, DLAT, KDSR, GBF1, TSPAN12, TMEM106B, CLTC, RAB4B, PLEC, TMCC1, LSM11, RFXANK, CSTF2T, BANF1, PLCB3, RPL6, PPDPF, VCPIP1, FGFR1OP2, TOLLIP, BDH2, INPP5A, ZCCHC8, TRIM44, PRMT7, EFTUD2, BRF1, HSF1, POGZ, ANKFY1, KAT2B, NOC4L, CREBRF, PAXX, ADGRG2, TOPORS, POLDIP3, UBFD1, SPPL2B, GET1, ACIN1, YAP1, RPL12, PRKAR1B, CLPTM1, IGSF3, AATF, CYP2U1, ZBTB37, MINDY3, PPAT, PPAN, SPATA22, BACC1, NR3C2, SLCO1C1, CHTF8, PRKAA1, EBNA1BP2, HIP1R, HACD3, STAMBPL1, TOP1MT, NUP85, ZNF800, FAAP20, ARHGEF15, CTNND1, MED24, HELB, HIKESHI, ERGIC1, NOC2L, ENO3, SPX, RPS3
